Gene lists read by software from the paper's tables and supplementary files (Rummagene). Names were converted to human gene symbols, whatever the organism studied; row order is not kept.

Genes (1402): AAAS, AATF, ABCC10, ABCF3, ABHD17A, ABHD5, ABI1, ABT1, ACAD11, ACBD6, ACP2, ACSS2, ACTB, ACTL6A, ACTN1, ADAMTS6, ADAR, ADCY6, ADD1, ADRM1, AEBP2, AHCTF1, AHNAK, AIP, AJUBA, AKAP10, AKR1A1, AKT1, AKT1S1, AKT2, ALG2, ALG3, ALKBH4, ALKBH7, ANAPC15, ANGPTL4, ANKFY1, ANKRD12, ANKRD13A, ANKRD13C, ANKRD13D, ANKRD40, ANKRD52, ANP32E, AP1M1, AP2B1, AP2M1, AP3D1, AP5B1, AP5S1, APEX1, APH1A, APH1B, APLP2, APPBP2, ARAP1, ARAP3, ARCN1, ARFGAP2, ARFGAP3, ARFIP2, ARGLU1, ARHGAP10, ARHGAP17, ARHGAP5, ARHGEF17, ARHGEF18, ARHGEF2, ARID4A, ARIH1, ARL2BP, ARL6IP1, ARMC6, ARPP19, ARRDC1, ARSG, ASF1B, ASNS, ATAD2, ATE1, ATF2, ATF7IP, ATG2A, ATG9A, ATN1, ATOSB, ATP1A1, ATP2C1, ATP5F1A, ATP6V1B2, ATP9B, ATXN1, ATXN2L, AURKA, AZIN1, B2M, B3GAT2, B3GNT2, B4GALT5, BABAM1, BAD, BAG3, BAHD1, BAZ2A, BBS9, BCAR1, BCKDHB, BCL9L, BICRA, BID, BLOC1S4, BLOC1S6, BLTP2, BLTP3B, BMS1, BNIP3L, BOP1, BORCS8, BPNT1, BRD1, BRD4, BRD7, BRF1, BRMS1, BRPF3, BTBD1, BTF3, BTN2A1, BTN3A3, BUB1B, BUD31, BYSL, C18orf21, C1R, C1S, C1orf21, C2orf76, C3orf38, C5orf15, C8orf33, C9orf40, CAAP1, CACTIN, CACYBP, CALCOCO1, CAP1, CAPN1, CAPN10, CAPN15, CAPN7, CAPNS1, CAPZB, CASP4, CASP8AP2, CAV1, CBX1, CBX6, CCAR2, CCDC159, CCDC167, CCDC51, CCDC71, CCDC9, CCN1, CCNB1, CCNC, CCNG1, CCNI, CCS, CCT3, CCT6A, CD248, CD2BP2, CDAN1, CDC123, CDC14B, CDC37, CDC42EP2, CDC6, CDCA4, CDCA5, CDCA8, CDIPT, CDK17, CDK2, CDK9, CDKAL1, CDKN1B, CDT1, CELF1, CENPB, CENPO, CENPW, CEP20, CEP250, CEP295, CEP78, CERK, CES2, CFAP20, CHAF1B, CHD3, CHD6, CHERP, CHST12, CHST14, CHTOP, CIAO1, CIAPIN1, CIC, CINP, CIP2A, CIRSR, CKAP2L, CKAP5, CLCN3, CLK1, CLNS1A, CLSTN1, CLTA, CLTB, CLUH, CMC2, CMTR1, CNBP, CNN3, CNOT1, CNOT9, CNP, COASY, COMMD1, COPA, COPE, COPS6, COPS7A, COPS7B, COQ4, COQ9, CORO1C, COX18, COX6B1, COX6C, CPSF6, CREB1, CREBBP, CRK, CRKL, CRLS1, CRY2, CSDE1, CSGALNACT2, CSK, CSNK1A1, CSNK1G2, CTDSP1, CTNNA1, CTTN, CUEDC2, CUL5, CUL9, CUTC, CWC22, CXCL3, CXCR5, CXXC1, CYB5D1, CYC1, CYLD, DAD1, DAZAP1, DAZAP2, DBR1, DCAF11, DCAF7, DCAF8, DCK, DCPH1, DCTN1, DCUN1D1, DCUN1D2, DCUN1D4, DDB1, DDB2, DDI2, DDRGK1, DDX19A, DDX23, DDX42, DDX47, DDX5, DDX52, DDX54, DDX55, DEDD, DEF8, DEK, DENND2B, DENND4B, DENND5A, DENR, DERL1, DESI2, DGKD, DHX29, DHX36, DHX37, DIAPH1, DIAPH3, DIP2A, DIP2C, DIS3, DIXDC1, DMAP1, DMPK, DNAAF2, DNAJA3, DNAJB12, DNAJC11, DNAJC13, DNAJC7, DNASE2, DNMT1, DNPEP, DOHH, DOLPP1, DOT1L, DPAGT1, DPY19L1, DPY19L4, DRG2, DST, DTD1, DTYMK, DUS1L, DUSP11, DUSP12, DVL1, DVL2, DYNC1H1, DYRK1A, E2F4, EAF1, EAPP, ECHS1, EDRF1, EEF2K, EFHC1, EFHD2, EGLN2, EHD2, EIF2AK3, EIF2B4, EIF3A, EIF3D, EIF3F, EIF3G, EIF4A1, EIF4A2, EIF4G3, EIF5, EIF5A, EIF5B, ELAC2, ELAVL1, ELMOD3, ELP1, EMC3, EMC8, EME1, ENTREP3, EPB41L5, EPN2, EPS8, ERAL1, ERBB2, ERF, ERLIN1, ESS2, ETFA, ETFB, EVA1B, EXD2, EXOC7, EXOSC10, EXOSC3, EXTL3, EYA3, EZH1, FAABTP, FAF1, FAM120A, FAM149B1, FAM168A, FAM193A, FAM219A, FAM222B, FAM32A, FAM91A1, FANCI, FARSA, FASTK, FBH1, FBN1, FBXL12, FBXL6, FBXO31, FBXO46, FBXW2, FDPS, FEM1C, FERMT2, FERRY3, FIP1L1, FIRRM, FKBP15, FKBP2, FLII, FNBP1, FNBP4, FNDC3A, FNIP1, FOSB, FOXM1, FRMD8, FSAF1, FUBP3, FUS, FXN, FYTTD1, G3BP1, GALK2, GAMT, GANAB, GAPVD1, GARS1, GART, GAS2L3, GATAD1, GATAD2B, GBF1, GDE1, GDI2, GEMIN4, GET4, GFM2, GGA2, GGA3, GIGYF2, GIT2, GLO1, GLRX3, GLT8D1, GLYR1, GMCL1, GMEB2, GMPPA, GNAQ, GNB2, GNL3, GNPAT, GNPNAT1, GOLGA7, GOLM1, GOLPH3, GORASP2, GOT1, GPAT4, GPATCH8, GPBP1, GPI, GPN1, GPN2, GPS1, GPS2, GRK5, GRK6, GRPEL2, GRWD1, GSK3B, GSTO1, GTF2A2, GTF3C1, GTPBP1, GTPBP4, GTSE1, GUCD1, GYS1, GZF1, HADHA, HADHB, HAGH, HARS1, HAUS2, HBP1, HBS1L, HDAC3, HDGFL2, HEATR5B, HECTD1, HELZ, HERC2, HGS, HIPK1, HK1, HMGCS1, HMGXB3, HMGXB4, HMMR, HMOX2, HNRNPA3, HNRNPC, HNRNPH3, HNRNPK, HNRNPL, HNRNPM, HOOK3, HSBP1, HSD17B4, HSPA5, HSPA9, HSPBP1, HSPD1, HTRA1, HYPK, IARS1, IBTK, ICE1, IDH3A, IFIT3, IFRD2, IFT80, IFT81, INTS13, INTS14, IP6K1, IQGAP3, IRF2BP1, ISOC1, IST1, ITSN1, JAK1, JARID2, JAZF1, JMJD8, JOSD1, KARS1, KAT2A, KAT6A, KATNA1, KATNB1, KBTBD2, KCTD3, KDELR1, KDM2A, KDM3A, KHSRP, KIAA0319L, KIAA1191, KIF18B, KIF23, KIF3B, KIF5B, KIFBP, KLHDC3, KLHL8, KLHL9, KMT2A, KMT2D, KMT5A, KNL1, KNTC1, KPNA1, KPNA2, KPTN, KRIT1, KTI12, KTN1, LAMB2, LAMP1, LAMTOR5, LAPTM4A, LARP1, LASP1, LATS2, LCAT, LDB1, LETM1, LIME1, LIMK1, LMAN1, LMBRD1, LMF2, LMNA, LPCAT3, LPGAT1, LRCH4, LRFN3, LRP1, LRRC40, LRRC41, LRRC42, LRRC47, LRRC59, LRRC8A, LSM4, LTN1, LTV1, LUC7L2, LYRM2, MACROH2A1, MAP1LC3A, MAP2K2, MAP2K7, MAP3K13, MAP3K5, MAP7D1, MAPK14, MAPK6, MAPKAP1, MAPKAPK2, MAPRE1, MARCHF5, MARF1, MARK3, MAT2A, MAT2B, MBD2, MBD3, MBD4, MCAT, MCL1, MCM10, MCM2, MCM5, MCM7, MDM4, MEA1, MECR, MED10, MED13, MED13L, MED15, MED25, MED29, MED31, MEPCE, METTL8, MFAP3, MGAT1, MGAT2, MIB1, MICU2, MIEF1, MIER2, MIER3, MIIP, MKI67, MKNK1, MKRN1, MLEC, MLLT6, MMADHC, MMEL1, MOAP1, MOB1A, MON1A, MORC3, MOV10, MPDU1, MPHOSPH10, MRFAP1L1, MRPL12, MRPL17, MRPL20, MRPL22, MRPL30, MRPL38, MRPL4, MRPS2, MRPS24, MRPS25, MRPS26, MRPS27, MRPS30, MRPS34, MRPS35, MRPS5, MSRB2, MSRB3, MTA1, MTA2, MTCL2, MTDH, MTERF1, MTF1, MTHFD2, MTIF2, MTMR4, MTPN, MTRF1, MYBBP1A, MYBL2, MYCBP2, MYL12B, MYLIP, MYNN, MYO18A, N4BP1, NAA20, NAA50, NAB2, NACC1, NAGK, NANP, NAT10, NAT9, NBR1, NCAPD3, NCAPH2, NCBP2, NCBP2AS2, NCK1, NCKAP5L, NCOA1, NCOA4, NCOA5, NCSTN, NDC80, NDOR1, NDRG3, NDUFAB1, NDUFB7, NDUFV2, NECAB3, NEGR1, NEK2, NENF, NEU3, NEURL4, NFATC3, NFIX, NFKB2, NFKBIA, NFS1, NHLRC2, NHLRC3, NLE1, NME3, NMT1, NOAZFP, NOC2L, NOL10, NOL11, NOL3, NOLC1, NOSIP, NR1H3, NRAS, NRSN2, NSD2, NSMCE1, NSMCE3, NSRP1, NTAN1, NUAK2, NUBP1, NUCLEOLIN, NUDT21, NUDT22, NUFIP2, NUMA1, NUP188, NUP205, NUP214, NUP85, ODC1, OGA, OGDH, OLA1, ORC2, ORC3, OSBPL11, OSBPL2, OSTF1, OTUD4, PACRGL, PACS2, PAFAH2, PAK2, PAM16, PANK4, PAQR3, PARD3, PARVA, PATZ1, PBK, PBRM1, PCBP1, PCF11, PCM1, PCNA, PCNP, PCNX3, PCTP, PCYT1A, PDCD11, PDCD6IP, PDCL, PDE4B, PDE8A, PDIA5, PDLIM7, PDS5A, PEA15, PEAK1, PEBP1, PEDS1, PELP1, PEMT, PEX10, PFDN1, PFKM, PHB1, PHC2, PHRF1, PHTF2, PI4K2A, PI4KB, PIAS3, PIAS4, PIGO, PIK3R1, PIP5K1A, PITPNB, PITPNM1, PKD1, PKM, PKN2, PKP4, PLEKHA3, PLEKHB2, PLEKHG4, PLK4, PLPPR2, PLSCR3, PLXNB1, PML, PMPCA, PMPCB, PNISR, PNN, PNPLA6, POGZ, POLD1, POLD3, POLDIP2, POLE2, POLG, POLR1F, POLR2C, POLR2H, POLR3A, POLRMT, POMT1, POP1, POP7, PPFIA1, PPFIBP1, PPIA, PPIG, PPP1CC, PPP1R37, PPP2CA, PPP2R5B, PPP2R5C, PPP3CA, PPP4R3A, PPP6R1, PREB, PRKCD, PRKCI, PRMT2IP, PROSER1, PRP4K, PRPF18, PRPF19, PRPF31, PRPF4, PRPF40A, PRPF40B, PRR11, PRR4, PSMA6, PSMA7, PSMB1, PSMB10, PSMB5, PSMB6, PSMB7, PSMC3, PSMD12, PSMD4, PSMD8, PSMD9, PTBP1, PTCD1, PTGES2, PTGES3, PTOV1, PTP4A1, PTP4A2, PTPN1, PTPN21, PUM3, PURB, PXMP4, QARS1, QSER1, R3HDM1, RAB10, RAB11FIP3, RAB1B, RAB35, RAB5C, RAB7A, RABL6, RACK1, RAD23A, RALGAPB, RANBP2, RANBP6, RANGAP1, RAP1GDS1, RAPGEF1, RARG, RAVER1, RBBP4, RBBP5, RBM12, RBM15B, RBM27, RBM34, RBM5, RBMS1, RBMS3, RBSN, RC3H2, RCAN1, RCN2, RCOR1, RDH11, RELA, RETREG3, REXO2, RFC2, RFFL, RFXANK, RGL4, RGP1, RHOA, RHOG, RHOT2, RIC8A, RIMOC1, RIOX2, RIPOR1, RLIG1, RMND1, RMP64, RNF126, RNF13, RNF135, RNF168, RNF19B, RNF20, RNF25, RNF26, RNF41, RNF7, ROBO1, RPL13A, RPL15, RPL26L1, RPL32, RPL7A, RPN1, RPN2, RPP38, RPP40, RPS12, RPS16, RPS17, RPS24, RPS6KA4, RPS6KB1, RRAS, RRBP1, RRM1, RRP1, RRP36, RRS1, RSRP1, RTF1, RTN3, RWDD1, SAFB2, SAMTOR, SARM1, SART3, SBNO1, SBNO2, SC5D, SCAF1, SCAF8, SCFD1, SCRIB, SDHAF2, SDHB, SEC22C, SEC23A, SEC23B, SEC23IP, SEC24D, SEC61A1, SEC62, SELENOF, SENP1, SEPHS1, SEPHS2, SERINC3, SETD1B, SETD5, SETD7, SETX, SF1, SF3A1, SF3A3, SF3B1, SF3B2, SF3B6, SFPQ, SFSWAP, SGTA, SH3BP5L, SH3GL1, SHARPIN, SHISA5, SHKBP1, SHMT2, SIL1, SIX1, SIX5, SKI, SKP1, SLC12A4, SLC25A13, SLC25A22, SLC25A36, SLC25A38, SLC27A4, SLC30A5, SLC35A4, SLC35A5, SLC35B1, SLC35B2, SLC39A1, SLC39A9, SLC3A2, SLC49A4, SLC4A2, SLC52A2, SLC75A1, SLC7A1, SLC8B1, SLC9A1, SLC9A8, SLC9B2, SLMAP, SMAGP, SMAP2, SMARCA4, SMARCA5, SMARCAD1, SMC5, SMCR8, SMIM3, SMYD2, SMYD5, SNAPC2, SNAPC3, SNF8, SNORC, SNRNP200, SNRNP70, SNRPA, SNRPD3, SNX18, SNX21, SNX30, SNX33, SOCS4, SON, SP1, SP3, SPAG9, SPATA2, SPEN, SPHK2, SPIRE1, SPNS1, SPOP, SPRED2, SPRYD3, SPSB3, SPTAN1, SPTLC1, SRC, SREBF1, SRF, SRGAP2, SRP68, SRPRA, SRPRB, SRRD, SRRM2, SRSF11, SRSF2, SRSF5, SRSF9, SSH3, SSNA1, SSRP1, ST13, STAM2, STARD4, STARD7, STAT1, STAT3, STIP1, STK35, STOML1, STRN, STT3A, STX3, STX5, STYX, SUCO, SUDS3, SUFU, SUMO3, SUOX, SUPT16H, SUPT20H, SUPT6H, SURF4, SUZ12, SYNCRIP, SZRD1, TAB1, TADA2B, TAF1D, TAF5L, TAF8, TAOK1, TAPBP, TARS2, TAX1BP1, TBC1D10A, TBC1D10B, TBC1D13, TBC1D15, TBC1D31, TBC1D5, TBC1D9, TCERG1, TCF20, TCHP, TDG, TEAD1, TECPR1, TEPSIN, TERF2IP, TEX10, TFCP2, TFDP1, TFRC, THAP4, THAP6, THRA, THRAP3, THSD1, TIAL1, TIMM44, TIMM50, TIMMDC1, TIPE1, TJAP1, TLK1, TLN1, TM2D3, TM9SF3, TM9SF4, TMBIM6, TMCO1, TMED7, TMED9, TMEM150A, TMEM168, TMEM184C, TMEM186, TMEM192, TMEM219, TMEM259, TMEM68, TMEM94, TMEM9B, TMUB1, TMUB2, TMX3, TNFAIP3, TNFRSF12A, TNIP2, TNKS2, TNPO1, TNRC18, TNRC6A, TOLLIP, TOMM5, TOP2A, TOP2B, TOR1A, TOR1AIP1, TPCN1, TPGS1, TPM3, TPR, TPX2, TRADD, TRAF2, TRAF7, TRAIP, TRAPPC14, TRAPPC6B, TRAPPC8, TRIM11, TRIM28, TRIM3, TRIM35, TRIP13, TRMT2A, TRMT61A, TSC2, TSHZ1, TSHZ3, TSLIG2, TSSC4, TST, TTC17, TTC39B, TTI2, TTL, TUBA1B, TUBB4B, TWF1, TXNDC12, TXNL1, TXNRD1, TYK2, TYW1, TYW2, U2AF2, UBA2, UBA5, UBAC2, UBE2D4, UBE2F, UBE2I, UBE2J2, UBE2Q2, UBE2V2, UBE2Z, UBE4A, UBN1, UBP1, UBR2, UBTF, ULK1, UNC119, UNK, UPF1, UPF2, UQCR10, UQCR11, UQCRC2, URB2, USP12, USP16, USP21, USP28, USP4, UTP20, UTP4, UTRN, UVRAG, VAPA, VAPB, VCP, VDAC3, VGLL4, VMA12, VMP1, VPS26A, VPS26B, VPS33B, VPS54, VTI1B, WASHC5, WASL, WBP11, WDCP, WDR19, WDR26, WDR3, WDR48, WDR53, WDR75, WDR82, WDR83OS, WDTC1, WIPF2, WIZ, WNK1, WRAP53, WRN, XPO4, XPO5, XPOT, YARS2, YDJC, YIPF2, YIPF4, YLPM1, YME1L1, YPEL2, YWHAG, YWHAH, ZBTB4, ZBTB7A, ZC3H11A, ZC3H13, ZC3H4, ZCCHC17, ZDHHC3, ZDHHC5, ZFHX4, ZFP36, ZFYVE1, ZFYVE27, ZGPAT, ZIC1, ZKSCAN1, ZMIZ1, ZMYM4, ZNF12, ZNF133, ZNF148, ZNF202, ZNF205, ZNF24, ZNF251, ZNF263, ZNF281, ZNF282, ZNF319, ZNF326, ZNF335, ZNF337, ZNF346, ZNF358, ZNF444, ZNF446, ZNF581, ZNF609, ZNF621, ZNF627, ZNF639, ZNF654, ZNF672, ZNF703, ZNF768, ZNF777, ZNF791, ZNF830, ZNF865, ZNFX1, ZNHIT1, ZPR1, ZSCAN29, ZSWIM8, ZWINT, ZYG11B, ZYX
Column: 41467_2020_20087_MOESM11_ESM.xlsx-Supplementary_Data_8B-MohammadiVg_FIBRBLS
Caption: S-LDSC. We determined that the non-coding annotations retained the bulk of the overall signals (**8**)  Supplementary Dataset 8

Genes (1399): AAAS, AARS1, ABCF2, ABCF3, ABHD8, ABI1, ABT1, ABTB2, ACAA1, ACAD11, ACAT2, ACBD5, ACLY, ACO2, ACP1, ACP2, ACSL1, ACSS3, ACTB, ACTL6A, ACTR1A, ACTR1B, ACTR2, ACVR1B, ADA, ADAMTS4, ADAR, ADD1, ADORA1, ADPGK, ADRM1, AFG3L2, AHDC1, AHNAK, AHSA1, AK1, AK4, AKR1A1, AKT2, ALAS1, ALDH18A1, ALDOA, ALS2, AMOTL1, AMPD2, ANG, ANGEL1, ANGPTL2, ANK2, ANKRD17, ANKRD37, ANKRD40, ANKRD52, ANKRD54, ANKS1A, ANKZF1, ANO10, ANO8, ANXA11, ANXA7, AP1B1, AP1M1, AP1S1, AP2A2, AP2M1, AP2S1, AP3D1, AP5Z1, APEX1, APH1A, APLP2, APOBEC3C, APPL1, ARB2A, ARF3, ARFGAP2, ARFRP1, ARHGAP10, ARHGAP23, ARHGAP24, ARHGAP31, ARHGEF17, ARL1, ARL2, ARL6IP5, ARPC1B, ASB10, ASB13, ASNSD1, ATF3, ATF7, ATG101, ATG13, ATG14, ATG4D, ATG9A, ATP1A3, ATP2A2, ATP5F1C, ATP5MJ, ATP6V1C1, ATP8B2, ATXN7L3, AUH, AXIN1, B2M, B3GALNT1, B3GAT2, B3GNT2, B4GALT3, B4GALT5, BAD, BAG3, BAG5, BAHD1, BCAM, BCAS2, BCAT2, BCKDK, BCL2L2, BCL6, BCL7A, BCL9L, BECN1, BLMH, BLVRB, BMP1, BMP10, BMP2, BMPR2, BRD8, BRMS1, BRSK1, BTAF1, BTBD10, BTBD3, BTF3, BTN2A1, BUD23, C19orf12, C19orf53, C1QA, C1R, C1S, C8orf33, CAB39, CACNA1C, CACNA2D1, CALM1, CALM3, CAMK1, CAMK2G, CAMTA2, CANX, CAP1, CAPN1, CAPN7, CAPNS1, CAPZB, CASZ1, CAVIN1, CAVIN2, CBX1, CBX6, CBX7, CCDC106, CCDC12, CCDC124, CCDC127, CCDC137, CCDC141, CCDC159, CCDC6, CCDC71, CCDC90B, CCDC97, CCN1, CCND3, CCNG1, CCNH, CCNI, CCS, CCSER2, CCT2, CCT5, CD2BP2, CD44, CD53, CD74, CD93, CDC14B, CDC34, CDC42BPB, CDH2, CDK14, CDK17, CDK9, CDV3, CELF1, CELF2, CEP112, CEP85L, CEPT1, CERK, CFL2, CGGBP1, CHCHD10, CHD3, CHD4, CHP1, CHPF, CIAO1, CIBAR1, CIC, CIITA, CIRSR, CIZ1, CKM, CLASP1, CLCN3, CLCN6, CLIP4, CLK1, CLN5, CLPTM1, CLSTN1, CLTA, CLTB, CLUH, CMC2, CMPK1, CMTR1, CNBP, CNNM3, CNOT11, CNOT3, CNOT7, CNOT8, COG1, COG8, COL1A2, COL3A1, COL5A2, COL9A3, COLGALT1, COMMD1, COMMD6, COPE, COPG1, COPS7A, COQ10A, COQ4, COQ9, COX6B1, COX6C, COX7A2L, CPD, CPSF6, CPSF7, CPTP, CREBBP, CRK, CRLS1, CRTC1, CRY1, CRY2, CRYAB, CSDC2, CSDE1, CSK, CSNK1D, CSNK1E, CSNK2A1, CSNK2A2, CSPG4, CSRNP1, CSRP3, CSTF2T, CTDSP1, CTDSPL, CTF1, CTNNA1, CTSD, CUEDC1, CUL2, CUL4A, CUX1, CWC22, CXXC5, CYC1, CYCS, CYP27A1, CYTH3, CYYR1, DAB2IP, DACT3, DAD1, DAG1, DAZAP1, DAZAP2, DBNDD2, DCAF10, DCAF12, DCAF6, DCAF8, DCPS, DCTN1, DCTN4, DCUN1D4, DDB1, DDIT3, DDOST, DDRGK1, DDX17, DDX19A, DDX41, DDX47, DDX49, DDX5, DDX50, DEDD, DEGS1, DENND1A, DENND2A, DENND2B, DENND4C, DENND5B, DES, DESI2, DGAT1, DGKZ, DGUOK, DHDDS, DHRS7, DHX15, DHX29, DHX35, DLAT, DLG4, DLGAP4, DMPK, DNAJB4, DNAJC13, DNAJC5, DNM2, DNPEP, DSTN, DTNBP1, DUS1L, DUSP1, DUSP12, DUSP3, DUSP7, DVL1, DVL2, DYNC1H1, DYNLL1, DYNLT1, DYSF, E2F4, EAPP, EBF2, EBF3, ECSIT, EEF1D, EEF2, EEIG1, EFEMP2, EFHD2, EFS, EGLN2, EGR3, EHMT1, EIF3F, EIF3G, EIF4A2, EIF4E3, EIF4G1, EIF5, EIF5A, ELAVL1, ELK3, ELN, ELOA, EMCN, EME2, ENG, ENO2, EPAS1, EPB41L2, EPN2, EPS8, ERAL1, ERCC1, ERGIC1, ERGIC2, ERGIC3, ERMARD, ERMP1, ERP29, ESAM, ESS2, ESYT1, ETF1, ETFB, EVI5L, EXOSC10, FAM120A, FAM131A, FAM162A, FAM20B, FAM219A, FAM78A, FARP1, FBH1, FBN1, FBRSL1, FBXO42, FBXO44, FBXO46, FCHSD2, FDX2, FEM1B, FEZ1, FGFR1, FHIP1B, FHOD1, FILIP1, FKBP10, FKBP15, FKBP5, FLOT2, FMC1, FNBP1, FNDC4, FOS, FOSB, FOXJ2, FUBP3, FUS, FYTTD1, GAB1, GABARAPL1, GAK, GAMT, GANAB, GAPDH, GART, GAS2L1, GATA4, GATA6, GATD1, GBE1, GBF1, GGA1, GHITM, GIGYF2, GIMAP1, GINM1, GIPC1, GKAP1, GLIS2, GLOD4, GLRX3, GLYR1, GMPPA, GNG5, GNL3, GOLGA7, GORASP2, GOT1, GPAM, GPAT3, GPAT4, GPATCH8, GPBP1, GPBP1L1, GPI, GPN2, GPR107, GPRC5C, GPS1, GPS2, GPX4, GRINA, GRK2, GRK5, GRWD1, GTF2F2, GTF3A, GTF3C2, GTPBP1, GTPBP2, GUCD1, H2AJ, HADHA, HADHB, HAND2, HCFC1R1, HCN4, HDAC11, HDLBP, HEATR5B, HECTD1, HECTD3, HEG1, HERC3, HGS, HIKESHI, HIP1R, HIPK2, HLF, HMBOX1, HMBS, HMG20B, HMGB1, HNRNPA2B1, HNRNPA3, HNRNPAB, HNRNPC, HNRNPDL, HNRNPH3, HNRNPK, HNRNPL, HNRNPM, HP1BP3, HPF1, HRH2, HSBP1, HSD17B4, HSP90AA1, HSP90AB1, HSPA12A, HSPA5, HSPA9, HSPB3, HSPB6, HSPD1, HSPH1, HYAL1, HYOU1, IARS2, ID1, ID3, IDH3B, IDI1, IFNGR1, IFT172, IGF1, IGSF8, IL11RA, IL1R1, IL6ST, ILK, ILRUN, IMMT, IMPACT, ING4, INPP5J, INPPL1, INSIG2, INTS14, INTS3, IP6K1, IPO13, IPO5, IPO7, IPO9, IQSEC1, IRF2, IRF2BP1, IRF2BP2, IST1, ITGA3, ITGB1, ITPR3, ITPRID2, JADE1, JDP2, JMJD4, JMJD8, JUN, JUND, KARS1, KCNA5, KCNH2, KCNIP2, KCTD15, KCTD2, KDELR3, KDM2A, KDM6B, KDR, KHNYN, KIAA0232, KIDINS220, KIF1B, KIF1C, KLC4, KLF4, KLHDC3, KLHL21, KLHL9, KMT2D, KMT5A, KPNA1, KRABD3, KTN1, KXD1, LACTB2, LAMB2, LAMTOR4, LANCL1, LAP3, LAPTM4A, LASP1, LDB2, LETM1, LGALS3BP, LMAN2, LMNA, LMO7, LNPEP, LONP1, LONRF2, LOX, LPCAT3, LRBA, LRCH3, LRCH4, LRP5, LRRC41, LRRFIP2, LTAP1, LTBP1, LTBP4, LUC7L2, LY6E, LZTS2, MACF1, MACROD1, MACROH2A1, MAFG, MAGEF1, MAML1, MAN1A1, MAP1LC3A, MAP2K1, MAP2K2, MAP2K4, MAP3K3, MAP4K4, MAP7D1, MAPKAP1, MAPKAPK2, MAPKAPK3, MAPRE1, MARCHF6, MARK2, MARK3, MAT2B, MB, MBOAT7, MCAM, MCCC2, MCL1, MCRS1, MDH1, MDH2, ME2, MEA1, MECR, MED1, MED13L, MED15, MED21, MEGF8, MEPCE, METAP2, METTL16, MFF, MFSD1, MGAT1, MIB1, MIIP, MINDY1, MIOS, MLEC, MLF2, MLIP, MLLT6, MMADHC, MMP14, MMP19, MMP2, MN1, MOAP1, MOB1A, MOB2, MPC1, MRPL1, MRPL12, MRPL13, MRPL20, MRPL38, MRPL39, MRPL4, MRPL40, MRPS16, MRPS24, MRPS30, MRPS34, MRPS5, MRTFB, MSL1, MSMO1, MSRA, MSRB2, MTA1, MTA2, MTCH1, MTDH, MTIF2, MTMR4, MTOR, MTPN, MTREX, MTRFR, MTSS2, MXD4, MYBBP1A, MYBPC3, MYC, MYH9, MYL12B, MYL6, MYLIP, MYLK3, MYO19, MYO9A, MZF1, N4BP2L2, NAA38, NAB2, NACA, NACC1, NADSYN1, NAPG, NASP, NAT10, NAT9, NCBP3, NCKIPSD, NCOA1, NCOR2, NCSTN, NDFIP1, NDRG2, NDUFA6, NDUFA7, NDUFA8, NDUFB1, NDUFB7, NDUFB9, NDUFC1, NDUFC2, NDUFS1, NDUFS2, NDUFS7, NDUFS8, NDUFV1, NDUFV2, NECAB3, NEK7, NELFA, NELFB, NENF, NES, NF2, NFATC4, NFE2L1, NFIA, NFIC, NFIX, NFKB2, NFKBIA, NFYB, NGDN, NGRN, NIPAL3, NIPSNAP2, NKX2-5, NLGN2, NME3, NOL10, NOL11, NOL3, NOLC1, NOP14, NOP16, NOP58, NOTCH2, NOTCH3, NR1D2, NR4A1, NR4A2, NRSN2, NT5E, NUBP2, NUCLEOLIN, NUDC, NUDT16, NUMA1, NUP153, NUPR1, NXF1, OGDH, OPLAH, ORC4, OSBP, OSBPL2, OSBPL5, OSBPL9, OXR1, P3H1, P3H4, P4HA1, P4HB, PABIR1, PABPN1, PACS1, PACS2, PAK1, PAK2, PAK4, PANK4, PBX1, PBXIP1, PCBP4, PCDH1, PCIF1, PCTP, PCYOX1, PDCD4, PDGFB, PDIA3, PDIA6, PDLIM7, PDZD2, PEAR1, PEBP1, PELI1, PELP1, PER1, PES1, PFDN1, PFN1, PGAM5, PGLS, PGM3, PHB1, PHC2, PHF10, PHF2, PHRF1, PI4KB, PIGB, PIGT, PIK3IP1, PIK3R1, PIP4P2, PIP5K1C, PITPNA, PITPNM2, PKD1, PKM, PKN1, PLA2G15, PLCB4, PLCG1, PLCL2, PLCXD3, PLEKHA5, PLEKHG3, PLEKHM2, PLIN3, PLK3, PLPP1, PLSCR3, PMP22, PMPCA, PMPCB, PNMA1, PNN, PNO1, PNRC1, POGZ, POLDIP3, POLR1G, POMT1, PON2, POP5, PPAN, PPIF, PPM1F, PPME1, PPP1CC, PPP1R12B, PPP1R1A, PPP1R7, PPP2CA, PPP2R1A, PPP2R5A, PPP4R3A, PPP5C, PPTC7, PRDX3, PRDX5, PRP4K, PRPF31, PRPF40B, PRPF6, PRPF8, PRR12, PSIP1, PSMA6, PSMA7, PSMB1, PSMB3, PSMB4, PSMB6, PSMC5, PSMD14, PSMD8, PSMD9, PSMG2, PTK2, PTOV1, PTP4A1, PTP4A2, PTPN1, PTPRG, PXN, QARS1, QSOX1, R3HDM2, RAB11B, RAB11FIP3, RAB11FIP5, RAB1A, RAB1B, RAB3GAP1, RAB4A, RAB4B, RAB5A, RAB8B, RABAC1, RACK1, RAD17, RAD23B, RALGAPA2, RAMP2, RANBP6, RARS2, RASAL2, RAVER1, RBM25, RBM33, RBM5, RC3H1, RD3L, RELT, RETREG2, RETSAT, RFX5, RGMB, RHBDF1, RHEB, RHOA, RHOQ, RHOT2, RILPL1, RILPL2, RIOK3, RIPOR1, RMND5B, RMP64, RNASEK, RNF10, RNF121, RNF144B, RNF181, RNF185, RNF216, RNF40, RNF7, RNMT, RNPC3, RNPEPL1, ROBO4, ROCK2, ROGDI, RPF1, RPL13A, RPL15, RPL27A, RPL30, RPL37A, RPL7A, RPN2, RPS12, RPS17, RPS5, RPTOR, RRAGC, RRAS, RRP1, RRP36, RSRC2, RSRP1, RTF2, RTN3, RUBCN, S1PR1, S1PR2, SAFB2, SAMD4A, SAMD4B, SAP30BP, SARAF, SARM1, SARNP, SARS2, SART3, SCAF1, SCGN, SCRIB, SCYL1, SDF4, SEC22A, SEC23A, SEC24C, SEC61A1, SEC63, SEH1L, SELENOF, SELENON, SELENOP, SELENOT, SEMA3C, SEPHS1, SEPHS2, SERINC1, SERINC3, SERP1, SERPING1, SERPINH1, SERTAD1, SETD1A, SF1, SF3B1, SF3B2, SFSWAP, SFXN1, SGMS1, SGTA, SH3D19, SH3GLB1, SHARPIN, SHB, SHKBP1, SHMT2, SIDT2, SIGLEC1, SIRT2, SKIC8, SKP1, SLC12A4, SLC25A30, SLC29A1, SLC29A2, SLC35A4, SLC35B2, SLC39A1, SLC3A1, SLC3A2, SLC43A2, SLC44A2, SLC4A3, SLC61A1, SLC71A1, SLC7A6, SLC8A1, SLC8B1, SLCO2B1, SLF2, SLFN11, SLIT3, SLK, SLTM, SMARCA2, SMARCD3, SMG7, SMNDC1, SMO, SMPD1, SMUG1, SNAPC4, SNF8, SNRNP48, SNRNP70, SNRPA, SNRPD3, SNW1, SNX1, SNX15, SNX33, SNX9, SOAT1, SOCS3, SOCS5, SORBS3, SORT1, SOS1, SOX13, SP1, SPCS1, SPEG, SPEN, SPIN1, SPRYD3, SPTAN1, SPTBN1, SREBF2, SRP14, SRP9, SRPRA, SRPRB, SRRM2, SRRT, SRSF2, SRSF3, SRSF5, SRSF6, SRSF9, SSH2, SSNA1, SSRP1, SSU72, ST13, STARD3, STARD7, STAT2, STAT3, STAU2, STIM1, STIP1, STK38L, STK40, STRN4, STT3A, STXBP3, SUMO3, SUN1, SUN2, SUOX, SUPT5H, SUPT6H, SURF4, SUSD1, SUSD6, SWAP70, SYDE1, SYNGR1, SYNPO, SYT7, SZRD1, SZT2, TAF10, TAF11, TAF6, TAMALIN, TANGO2, TARS1, TASOR2, TAX1BP1, TBC1D10A, TBC1D10B, TBC1D14, TBL3, TCAP, TCERG1, TCF12, TCF7L2, TCTA, TEK, TENT2, TERF2IP, TESK1, TEX10, TEX2, TFEB, TFIP11, TGFBR2, TGFBR3, THRA, TIA1, TIMM21, TIMM9, TIMMDC1, TIMP2, TINAGL1, TJAP1, TLE5, TLN1, TM7SF3, TM9SF4, TMBIM6, TMED2, TMED3, TMED4, TMED7, TMED9, TMEM109, TMEM120A, TMEM127, TMEM131, TMEM160, TMEM178B, TMEM184B, TMEM200B, TMEM214, TMEM222, TMEM43, TMEM94, TMEM9B, TMOD1, TMSB10, TMX3, TNFSF12, TNIP1, TNIP2, TNKS, TNNI3, TNRC18, TNS2, TOB1, TOB2, TOM1L2, TOMM22, TOR1A, TPCN1, TPD52L2, TPM1, TPP1, TPR, TPRA1, TRAF7, TREH, TRIB1, TRIM28, TRIM41, TRIM56, TRMT2A, TRRAP, TRUB2, TSC2, TSC22D2, TSLIG2, TSPAN14, TSPAN17, TSR1, TST, TTC19, TTC28, TTC7A, TTI1, TTL, TTN, TUBA1B, TUBGCP2, TXNIP, U2AF2, UAP1L1, UBA2, UBALD2, UBE2D4, UBE2G1, UBE2G2, UBE2H, UBE2I, UBE2Q2, UBE2R2, UBE2V1, UBE2Z, UBR5, UBXN2A, UBXN7, UCK1, UGCG, UGGT1, UGP2, UHMK1, ULK1, UNC45A, UNC45B, UNK, UPF1, UQCC1, UQCR10, UQCR11, UQCRC2, USF1, USP19, USP20, USP28, USP5, VAMP3, VASN, VAV2, VCF1, VCL, VCP, VDAC3, VKORC1, VMP1, VPS13D, VPS26B, VPS28, VPS39, WBP11, WDFY1, WDR1, WDR26, WDR77, WDR82, WDR83OS, WIPF1, WNK1, WSB2, WWTR1, XPO1, XRCC6, YAE1, YIF1A, YIPF3, YJU2, YTHDF3, YWHAB, YWHAE, YWHAG, YWHAH, YY1, ZBED5, ZBTB20, ZBTB4, ZBTB47, ZC3H11A, ZC3H7A, ZCCHC24, ZCRB1, ZDHHC3, ZDHHC5, ZDHHC8, ZER1, ZFAND3, ZFP36, ZFP36L2, ZFP90, ZFP91, ZFPM2, ZFTA, ZMAT3, ZMIZ1, ZMPSTE24, ZNF106, ZNF12, ZNF121, ZNF207, ZNF219, ZNF22, ZNF24, ZNF280D, ZNF335, ZNF337, ZNF395, ZNF444, ZNF496, ZNF524, ZNF580, ZNF598, ZNF664, ZNF703, ZNF787, ZNF865, ZNF91, ZSWIM8, ZXDC, ZYX
Column: 41467_2020_20087_MOESM11_ESM.xlsx-Supplementary_Data_8B-MohammadiVg_HRTAA
Caption: S-LDSC. We determined that the non-coding annotations retained the bulk of the overall signals (**8**)  Supplementary Dataset 8

Paper: PMC7721881 (part 70 of 81)
